Gene lists read by software from the paper's tables and supplementary files (Rummagene). Names were converted to human gene symbols, whatever the organism studied; row order is not kept.

Genes (295): TMEM67, RPL4, EFCAB6, PRR3, HIVEP2, APOOL, IRF2BP1, SPRY1, FILIP1L, CARD11, SH2D3C, ETV1, GTF2I, CCDC71L, FOXO3, BLTP3B, RBM47, SMG1, SFMBT2, TGFB1I1, GPR52, IRS2, RCSD1, TTN, HIPK1, PRDM2, CNTNAP2, SETBP1, SPP1, ATR, ATIC, FASTKD5, FLNA, HELZ, CSNK1A1, MAP3K11, TBC1D22A, SNRK, PAK2, ATP6V1B1, NEIL3, FAF2, MRTFA, RB1, PLK2, ID2, CBX4, WDR62, KDM2A, MLPH, ZNF318, NEDD4L, DOCK10, AFF4, BTNL9, OR52J3, DOC2A, NES, VIM, MARCKS, STRADA, MIIP, DDX42, NRF1, SOX8, DOT1L, TNS2, GAS7, OLFML2B, MUC19, ZFAND3, ZFP36L2, BSN, TMEM239, PPP4R2, TRIM22, CEP120, ZNF518A, HIPK2, DBNL, SRSF6, TNFSF4, UHRF2, MYO18A, UTP11, SON, ZMYND11, SRCAP, TRIM24, VRK3, CNOT6, ATXN2, RAB11FIP5, OTOP1, MEF2C, ARHGAP12, LPIN1, WDR89, PIWIL2, SMARCA5, TRA2A, PTPN22, CDK17, PIGT, RALY, GRK2, SEC24D, TLN1, SERPINF2, CHAF1A, CEP63, DUT, BPTF, GLDN, NIFK, PLEC, MED16, NIN, THRAP3, SRRM1, IBTK, RPRD2, ZFP36L1, TOPORS, PCYT1A, DPYSL2, LARP1B, VEPH1, IER3, ATXN2L, SVIL, BBX, LSR, PHF3, CDC45, GTF3C2, FAM53C, GPNMB, PDCD4, FAM186B, DNTTIP1, RASGRP3, PEG10, CPEB2, SOX9, U2SURP, SH3PXD2A, ELOA, N4BP1, ITPRID2, NUFIP1, SLC2A4RG, ARHGEF10L, RGS12, SIK1, ARHGEF7, ZBTB45, AKAP12, CDC42SE1, PIMREG, MORC3, PIM1, KAT6A, RIF1, ROBO1, MYO9B, NDUFA3, PMM1, SLC9B2, TRIM2, RIPOR2, CETN2, RBM17, P3H1, SRRM2, ZEB2, EPN1, LMNA, ARHGAP31, PLEKHA4, LAMP2, OSBPL11, C11orf96, LUZP1, RPS11, PKN1, POLR1D, ZNF444, AKAP13, ANKRA2, DLC1, ELAPOR2, RIC8A, ENC1, WWTR1, PTK2, ZBTB48, FRYL, MICAL3, EIF4ENIF1, ANKRD34B, LRCH1, FHDC1, TSPAN15, MICALL2, RALGAPA1, MTG1, RB1CC1, RBM14, ATP2A1, PFDN6, NFE2L2, PKP4, BCLAF1, MTCL2, ST8SIA4, MYO1E, ASPN, PPFIBP1, ZNF704, TMEM132C, VPS13A, SRSF5, ARHGAP24, MBP, NUCLEOLIN, ADGRL1, SH3BP2, RNF169, C2CD2, TCF7L1, BICDL2, MGA, BNIP2, STPG2, SPTB, LATS2, PSME4, CLASP1, MAN2A1, HIF1A, GTPBP10, SKI, ZC3H14, MLLT3, EDF1, PPP1CB, SCAF11, ZNF281, FRY, TXNDC11, MCC, RUNX1, AMOT, TRIP12, ANLN, SRSF2, SUN2, GALT, YAP1, LATS1, ARFGAP2, LARP1, NPM1, CREBZF, ASXL2, OR52B4, NCOR2, AKR1B10, NOPCHAP1, ATRX, KLF10, RBP3, DBN1, ACIN1, PMEL, UBD, PHLDB1, ZBTB12, ATAD2, NHSL3, C3AR1, IGSF5, SLX4IP, RIT1, ZC3HAV1, FAM229B, METTL14, HAT1, SPATA13, PEA15, CDKL5, TANC2, MORF4L1, ASPM
Column: ncomms13404-s5.xlsx-Supplementary_data_4-Unnamed_3
Caption: Supplementary Data 4List of phospho HLA class I and II peptides

Genes (22): PMEL, MAGEA10, MAGEC1, CTAG1A, CCDC110, DCT, BIRC5, MITF, GPR143, MAGEA3, MAGEA1, MAGEC2, TYRP1, PRAME, MAGEA12, MAGEA6, MAGEA2, CTAG2, MLANA, TYR, MAGEA4, SAGE1
Column: ncomms13404-s4.xlsx-Supplementary_data_3-Unnamed_2
Caption: Supplementary Data 3List of TAA-derived peptide ligands including prediction scores for binding to HLA supertypes

Paper: PMC5121339
